Paper: PMC7606298
Source: Rummagene, which extracts columns of genes from supplementary tables. Genes are given as human symbols even where the study used another organism, and not in the table's order.

Column: fcimb-10-591970.nxml--Receptor
Caption: PAMPs present on the fungal cell wall surface as well as its genetic material (**Table 1**)  List of PRRs, their ligands, and respective fungiTLR1/2TLR2TLR2/6TLR3TLR4TLR7TLR8TLR9Dectin-1Dectin-2Dectin-3Mannose receptorDC-SIGNMINCLELangerinGalectin-3
Genes (9): CD209, CLEC4D, CLEC4E, TLR2, TLR3, TLR4, TLR7, TLR8, TLR9
